Paper: PMC7728249 (part 1 of 4)
Source: Rummagene, which extracts columns of genes from supplementary tables. Genes are given as human symbols even where the study used another organism, and not in the table's order.

Column: pbio.3000970.s001.xlsx-B-E-Symbol; pbio.3000970.s001.xlsx-F_G-Unnamed_1; pbio.3000970.s035.xlsx-PanCoV-PPI-Symbol
Caption: We found that these datasets share several common pathways and ontology terms (Fig 2A; **S1 Data**)  Fig 2 data.(XLSX)  Click here for additional data file
Genes (460): AAR2, AASS, AATF, ABCC1, ABHD17A, ACAD9, ACADM, ACBD5, ACE2, ACO2, ACSL3, ACTB, ADAM9, ADAMTS1, AGPS, AKAP8, AKAP8L, AKAP9, ALG11, ALG5, ALG8, ANO6, ANPEP, ANXA2, AP2A2, AP2M1, AP3B1, ARF1, ARF6, ARL6IP6, ATE1, ATF5, ATP13A3, ATP1B1, ATP5MG, ATP6AP1, ATP6V1A, ATP6V1G1, BAG5, BAG6, BCKDK, BCL2, BCL2A1, BCL2L1, BCL2L2, BCS1L, BRD2, BRD4, BTF3, BZW2, C1orf50, CAMLG, CAV1, CCDC86, CD209, CD9, CDK5RAP2, CEACAM1, CENPF, CEP112, CEP135, CEP250, CEP350, CEP43, CEP68, CHEK2, CHMP2A, CHMP2B, CHMP4B, CHPF, CHPF2, CISD3, CIT, CLCC1, CLEC4G, CLEC4M, CLIP4, CNTRL, COL6A1, COLGALT1, COMT, COPB2, COQ8B, CRTC3, CSDE1, CSNK2A2, CSNK2B, CTSL, CUL2, CWC27, CYB5B, CYB5R3, DCAF7, DCAKD, DCTN2, DCTPP1, DDAH2, DDX1, DDX10, DDX21, DDX5, DNAJB1, DNAJC11, DNAJC19, DNMT1, DPH5, DPP4, DPY19L1, ECSIT, EDEM3, EEF1A1, EIF3E, EIF3F, EIF3I, EIF4E2, EIF4H, ELOB, ELOC, EMC1, ERC1, ERGIC1, ERLEC1, ERMP1, ERO1B, ERP44, ETFA, EXOSC2, EXOSC3, EXOSC5, EXOSC8, F2RL1, FAM162A, FAM8A1, FAR2, FASTKD5, FBLN5, FBN1, FBN2, FBXL12, FGL2, FKBP10, FKBP15, FKBP1A, FKBP7, FLNA, FOXRED2, FURIN, FYCO1, G3BP1, G3BP2, GBF1, GCC1, GCC2, GDF15, GFER, GGCX, GGH, GHITM, GIGYF2, GLA, GNB1, GNG5, GOLGA2, GOLGA3, GOLGA7, GOLGB1, GORASP1, GPAA1, GPX1, GRIPAP1, GRPEL1, GSK3A, GSK3B, GTF2F2, HDAC2, HEATR3, HECTD1, HGS, HMOX1, HNRNPA1, HNRNPA2B1, HNRNPA3, HOOK1, HS2ST1, HS6ST2, HSBP1, HSPA9, HSPD1, HYOU1, IDE, IFITM1, IFITM2, IFITM3, IFTAP, IKBKB, IL17RA, IMPDH2, INHBE, INTS4, IRF3, ITGB1, JAKMIP1, JUN, KIF11, KPNA2, KPNA4, KPNB1, LARP1, LARP4B, LARP7, LAS1L, LMAN2, LOX, MACROH2A2, MAP7D1, MARK1, MARK2, MARK3, MAT2B, MCL1, MDN1, MEPCE, MFGE8, MIB1, MIF4GD, MIPOL1, MKRN2, MKRN3, MOGS, MOV10, MPHOSPH10, MRPS2, MRPS25, MRPS27, MRPS5, MT-CO2, MT-ND4L, MTARC1, MTCH1, MYCBP2, NACA, NARS2, NAT14, NDFIP2, NDUFA10, NDUFAF1, NDUFAF2, NDUFB9, NEK9, NEU1, NGDN, NGLY1, NHERF1, NIN, NINL, NLRX1, NMT1, NOL10, NOMO3, NONO, NPC2, NPM1, NPTX1, NSD2, NUCLEOLIN, NUDCD1, NUP210, NUP214, NUP54, NUP58, NUP62, NUP88, NUP98, NUTF2, OS9, PABPC1, PABPC4, PARP1, PCNT, PCSK6, PDE4DIP, PDZD11, PFDN5, PHB1, PIGO, PIGS, PITRM1, PKP2, PLAT, PLD3, PLEKHA5, PLEKHF2, PLOD2, PMPCA, PMPCB, POFUT1, POGLUT2, POGLUT3, POLA1, POLA2, POR, PPIA, PPIG, PPIH, PPIL3, PPP1CA, PPT1, PRIM1, PRIM2, PRKACA, PRKAR2A, PRKAR2B, PRKRA, PRRC2B, PSMA2, PSMC2, PSMD1, PSMD8, PTBP1, PTBP2, PTGES2, PUSL1, PVR, QSOX2, RAB10, RAB14, RAB18, RAB1A, RAB2A, RAB5C, RAB7A, RAB8A, RAE1, RALA, RAP1GDS1, RBM28, RBM41, RBX1, RCAN3, RDX, REEP5, REEP6, RETREG3, RHOA, RIPK1, RNF41, RPL13A, RPL19, RPL36, RPS20, RRM2, RRP9, RSL24D1, RTN4, RYBP, SAAL1, SBNO1, SCAP, SCARB1, SCCPDH, SCFD1, SDF2, SELENOS, SEPSECS, SERPING1, SFTPD, SGTA, SIGMAR1, SIL1, SIRT5, SKP2, SLC25A21, SLC27A2, SLC30A6, SLC30A7, SLC30A9, SLC44A2, SLU7, SMAD3, SMOC1, SNAP47, SNIP1, SNX9, SPART, SPECC1, SRP19, SRP54, SRP72, STAT3, STAT5A, STC2, STOM, STOML2, STX5, SUN2, SYNCRIP, TAPT1, TARS2, TBCA, TBK1, TBKBP1, TCF12, TERF1, TFEB, TGFB1, THTPA, TIMM10, TIMM10B, TIMM29, TIMM8B, TIMM9, TLE1, TLE3, TLE5, TM2D3, TMED5, TMEM39B, TMEM97, TMPRSS11D, TMPRSS2, TOMM70, TOR1A, TOR1AIP1, TPSAB1, TRIM59, TRMT1, TSLIG3A, TUBA4A, TUBB2A, TUBB4A, TUBB6, TUBGCP2, TUBGCP3, TWF2, TYSND1, UBAP2, UBAP2L, UBE2I, UBXN8, UGGT2, UPF1, USP13, USP54, VCP, VIM, VKORC1, VPS11, VPS39, WASHC4, WFS1, XPO1, YIF1A, YKT6, ZC3H18, ZC3H7A, ZCRB1, ZDHHC5, ZNF318, ZNF503, ZYG11B

Column: pbio.3000970.s001.xlsx-F_G-Unnamed_6; pbio.3000970.s036.xlsx-Gene_trapped-Symbol
Caption: We found that these datasets share several common pathways and ontology terms (Fig 2A; **S1 Data**)  Fig 2 data.(XLSX)  Click here for additional data file
Genes (564): ABCA4, ABCB1, ABCC4, ABHD5, ACLY, ACRV1, ADAM10, ADGRA3, ADGRF3, AGAP1, AHCY, AHR, AIF1, AIMP1, AK5, AKT2, ALS2, AMOTL2, ANKMY2, ANO10, ANXA1, ANXA2, ANXA3, ANXA4, AP1G1, AP2S1, APBB1IP, APTX, AREG, ARF4, ARF6, ARHGAP29, ARHGEF3, ARID4A, ARL3, ARL6IP1, ARL6IP5, ARSA, ASB6, ATAT1, ATF6, ATOH8, ATP6V0A1, ATP6V0C, ATP6V1A, AXL, AZIN1, B3GNT5, BABAM2, BBS7, BCL2L1, BCL3, BKGD, BMPR2, BOLA1, BRD2, BRD3, BST1, BZW2, C14orf93, C17orf75, C18orf32, C6orf62, CABCOCO1, CALD1, CALM2, CAMKMT, CANX, CAV2, CBLN2, CBX5, CCDC134, CCDC57, CCDC80, CCM2L, CCNA2, CCNG1, CCT4, CD200R1, CD70, CDC123, CDH17, CDH6, CDH9, CELSR2, CENPL, CENPU, CEP152, CEP170, CEP55, CEP95, CHEK1, CHMP1B, CHN2, CLDND1, CLEC2D, CLIC4, CLMP, CLTC, CLUL1, CNNM2, CNOT6, CNPY3, CNTN5, COA4, COL1A1, COMMD1, COPG2, CPEB4, CPS1, CRYZ, CSGALNACT2, CSMD2, CSRP1, CSTF2, CTC1, CTCF, CUX1, CYP11A1, CYP8B1, DAB2, DARS2, DCAF6, DCP1A, DCPH1, DDIT3, DDIT4, DDX10, DDX18, DDX42, DDX5, DHX8, DHX9, DLX2, DMTF1, DNAH2, DNAJA1, DNAJB2, DNAJB9, DRC9, DRG1, DSCAML1, DUSP16, DUSP5, DYRK1A, E2F2, E2F7, EBNA1BP2, ECT2, EEF1A1, EEFSEC, EHD1, EID3, EIF1, EIF3A, EIF3B, EIF4B, EIF5, EMID1, ENO1, EPB41L2, ERBIN, ERGIC1, F3, FBXL5, FGL1, FHL2, FKBP2, FKBP4, FKBP7, FKBP8, FLVCR2, FNBP4, FNDC1, FNDC3A, FOSL2, FRG2, FTH1, FTSJ1, FUT4, G2E3, GALNT4, GALNT7, GAN, GART, GASK1A, GATA4, GC, GDF15, GEN1, GIGYF1, GLIS2, GLRB, GLUD1, GNAL, GOLGA2, GPR15, GRAP, GRB2, GTF2E1, GTF2H5, GTPBP8, GUCD1, H2AC18, H2AC21, H2BC10, HAVCR1, HDAC9, HERC4, HGD, HIPK3, HKDC1, HLA-DMA, HM13, HNF1B, HNRNPA1, HNRNPC, HNRNPF, HNRNPH1, HNRNPK, HNRNPL, HNRNPU, HNRNPUL2, HOOK2, HOXC13, HP1BP3, HSP90AB1, HSPD1, HSPE1, HTRA1, ID1, ID3, IGF2R, IL18, IL6ST, INHBA, INO80, IPO9, IST1, ITGB1, ITPRIP, JADE2, JAK1, JUNB, JUND, KALRN, KAZALD1, KAZN, KCNIP4, KCTD1, KDM6B, KIF13B, KLHL24, KLK3, KMT2E, KRT86, KYNU, LGALS3, LGALS3BP, LIMCH1, LIPC, LIPH, LMX1B, LNX2, LY86, MACROD2, MANBAL, MAP2K5, MAP4, MAP7D1, MAPK1IP1L, MAPKBP1, MAPT, MARCHF7, MATR3, MBD6, MBNL3, MCTS2, ME1, MGAT1, MGAT3, MGME1, MICAL2, MOB4, MORF4L2, MPC2, MRPL45, MRPS18B, MTAP, MTF2, MTHFD1, MTMR11, MTOR, MYBL2, MYC, MYH9, MYL12A, MYOF, N4BP2L2, NAA50, NADK, NAP1L1, NAP1L4, NAV3, NECTIN3, NFIC, NFKBIZ, NFYA, NHSL1, NIBAN2, NPAS2, NPEPPS, NPFFR2, NPTX1, NQO1, NTRK3, NUMB, NXPE3, ODAD4, OPCML, OSER1, PABPN1, PAIP2, PANK1, PARD6B, PBRM1, PCID2, PDCD10, PDE10A, PDE4B, PDE9A, PDLIM1, PFAS, PHF23, PHGDH, PINX1, PKM, PKP1, PLCB3, PLD5, PLEKHJ1, PLIN2, PNISR, POC1B, POLH, POLR1D, POLR1F, POMZP3, POP7, POSTN, POU3F3, PPARG, PPIA, PPM1A, PPP1R10, PPP1R2B, PPP1R3E, PPP1R9A, PREPL, PROM1, PROX1, PRR15L, PRRC2A, PSMA3, PSMA4, PSMA7, PTPRK, PTPRM, PTRH2, PTS, PUM3, RAB13, RAB1A, RAB30, RAB3B, RAB3IP, RAB5C, RAB9A, RABL3, RAF1, RAP2A, RAP2C, RBM3, RBM39, RBM5, RBMX, RCAN1, RCC1, RDX, RFWD3, RHOA, RIN2, RMI1, RMND1, RNLS, ROR1, RPL17, RPL22L1, RPL26, RPL27, RPL27A, RPL28, RPL29, RPL3, RPL34, RPL35, RPL35A, RPL37, RPL4, RPL41, RPL7A, RPRD1A, RPS10, RPS12, RPS15A, RPS16, RPS18, RPS9, RPSA, RPTOR, RRAGA, RSL24D1, RSPH3, RYK, S100A6, SAV1, SC5D, SCMH1, SCN11A, SEC31A, SELENOI, SEMA3C, SEMA3F, SEMA7A, SERAC1, SERP1, SERPINI1, SF3A2, SF3B4, SFI1, SFXN2, SFXN5, SGMS2, SHISA6, SHLD2, SINHCAF, SKIL, SLC1A3, SLC25A25, SLC35E2B, SLC39A14, SLC3A2, SLC44A3, SLC51A, SLC51B, SLC5A7, SLCO1A2, SLCO2B1, SMAD7, SMC6, SMIM14, SMNDC1, SMURF2, SNRPD3, SNX5, SON, SOX7, SPATA13, SPATA19, SPEN, SRC, SREBF2, SRP19, SRSF1, SRSF10, SRSF11, SRSF3, STARD7, STAU2, STEAP4, STH, STK35, STMN1, STX5, SUPV3L1, SYNGR1, SYNPO, SYNPR, SYT11, TAB1, TAF1, TAF1D, TAF4, TAOK1, TAPT1, TASOR, TBC1D5, TCF25, TCTA, TENM2, TES, TFPI, TGIF1, THAP5, THRAP3, TM4SF1, TM9SF4, TMBIM6, TMEM108, TMEM14C, TMEM207, TMEM26, TOB2, TOMM7, TOR1AIP2, TPM1, TRAF7, TRB, TRIM13, TRIM52, TRIM66, TSGA13, TSPY1, TTC23L, TTC9C, TTR, TUBA1B, TXNRD1, TYW3, UBA3, UBA52, UBIAD1, USP10, USP45, USP9X, VMP1, VPS33A, WDR25, WDR48, WDR5, WDR74, WDR81, WIPF2, WTAP, XPO1, XPO5, YPEL2, YWHAZ, ZBED11, ZBTB20, ZBTB35, ZBTB37, ZBTB43, ZC3H10, ZC3H4, ZDHHC22, ZFX, ZMYM5, ZMYND8, ZNF207, ZNF362, ZNF7, ZNF827, ZWILCH

Column: pbio.3000970.s001.xlsx-F_G-Unnamed_11; pbio.3000970.s036.xlsx-RNAi-Symbol
Caption: We found that these datasets share several common pathways and ontology terms (Fig 2A; **S1 Data**)  Fig 2 data.(XLSX)  Click here for additional data file
Genes (2279): A4GALT, A4GNT, AAK1, AASS, ABCB10, ABCB5, ABCB6, ABCC10, ABCD1, ABCE1, ABHD16B, ABHD2, ABI1, ABLIM1, ABLIM2, ABLIM3, ABO, ABTB1, ACACB, ACADSB, ACAP2, ACE2, ACKR1, ACKR5, ACOT8, ACP2, ACSM3, ACTC1, ACTL6B, ACTR2, ACVR2A, ADAM17, ADAMTS2, ADAMTS4, ADAMTS5, ADCK5, ADGRE5, ADRA1B, ADRA1D, AEBP2, AFF2, AFG3L2, AFM, AFTPH, AGAP2, AGBL5, AGFG1, AGFG2, AGO3, AGPAT2, AGPAT3, AGTRAP, AHCTF1, AHCYL1, AIG1, AK7, AKAP13, AKAP19, AKT1, AKTIP, ALAD, ALG14, ALKBH8, ALPK2, ALX1, ALYREF, AMDHD2, AMMECR1, AMMECR1L, AMOTL1, AMPH, ANAPC2, ANGPTL3, ANKFY1, ANKRD1, ANKRD20A1, ANKRD23, ANKRD27, ANKRD28, ANKRD30A, ANKRD31, ANKRD6, ANKRD7, ANKRD9, ANKS6, ANOS1, ANPEP, ANTKMT, ANXA3, ANXA5, AP1B1, AP1G2, AP1M1, AP2A2, AP2M1, AP3B1, AP3S2, APC2, APLP2, APOA1, APOB, APOE, APP, AQP4, AQR, ARAF, ARB2A, ARCN1, ARF1, ARFGEF1, ARGLU1, ARHGAP22, ARHGAP32, ARHGAP9, ARHGEF10L, ARHGEF12, ARHGEF19, ARHGEF28, ARID1A, ARID1B, ARID5A, ARL1, ARL9, ARPC1A, ARPC1B, ARPC2, ARRDC2, ARRDC4, ARTN, ASB12, ASGR1, ASXL2, ASXL3, ATCAY, ATG12, ATG16L2, ATG7, ATM, ATMIN, ATOSB, ATOX1, ATP10D, ATP1A2, ATP2C1, ATP5F1B, ATP5F1C, ATP5PB, ATP6AP1, ATP6AP2, ATP6V0A1, ATP6V0A2, ATP6V0A4, ATP6V0B, ATP6V0D1, ATP6V0E1, ATP6V0E2, ATP6V1B1, ATP6V1B2, ATP6V1C1, ATP6V1C2, ATP6V1D, ATP6V1E1, ATP6V1E2, ATP6V1G1, ATP6V1G2, ATP6V1G3, ATP6V1H, ATR, ATXN2, ATXN7L3, B2M, B3GAT2, B3GLCT, B4GALNT4, B4GALT1, B4GALT2, BAAT, BACE1, BACE2, BAG6, BAHD1, BAIAP3, BARHL2, BAZ1B, BAZ2B, BCAP31, BCAS1, BCAS2, BCAT1, BCKDHA, BCKDHB, BCL11A, BCL2L12, BCL9, BCLAF1, BCR, BICC1, BICD2, BIRC6, BLK, BLTP3B, BMAL1, BMP1, BMP2K, BMPR1B, BPIFC, BPTF, BRCA1, BRDT, BRF1, BRINP2, BRWD3, BSG, BTBD8, BTD, BTF3, BTG2, BTRC, C19orf44, C1QBP, C1orf159, C2orf42, C4orf33, C4orf54, CA2, CACNA1A, CACNG1, CACNG4, CACTIN, CAD, CADM2, CALCB, CALCOCO1, CALCOCO2, CAMK1D, CAMK2B, CAMKK2, CAMTA2, CANT1, CAPN1, CAPN2, CAPN3, CAPN6, CAPN9, CARMIL1, CARNS1, CASP4, CAV2, CBLL1, CBX1, CCAR1, CCDC12, CCDC125, CCDC134, CCDC28B, CCDC51, CCDC74A, CCDC74B, CCDC8, CCL13, CCL26, CCN2, CCN5, CCNB2, CCNB3, CCNO, CCNT1, CCPG1, CCR1, CCR2, CCR3, CCR5, CCT2, CCT6A, CD151, CD163, CD164, CD209, CD248, CD300LB, CD4, CD46, CD48, CD58, CD63, CD81, CDC40, CDC42, CDC42BPA, CDC42BPB, CDC42EP3, CDC6, CDCA3, CDH1, CDH22, CDK10, CDK13, CDK15, CDK2, CDK20, CDK4, CDK6, CDK7, CDK9, CDKL5, CDO1, CEACAM6, CEBPB, CEBPD, CEL, CELF5, CELF6, CEP68, CFAP144, CFAP43, CFAP47, CFHR5, CFLAR, CGB8, CGREF1, CHADL, CHAF1A, CHERP, CHKA, CHML, CHMP1A, CHMP2A, CHMP2B, CHMP3, CHMP4A, CHMP4B, CHMP4C, CHORDC1, CHRNA2, CHRNA7, CHST1, CHST12, CHST13, CHST14, CHST5, CHUK, CIB2, CIMAP1A, CISH, CIT, CITED2, CKAP5, CKLF, CLDN1, CLDN3, CLDN6, CLDN9, CLDND1, CLEC10A, CLEC2A, CLEC4A, CLEC4C, CLEC4G, CLEC4M, CLEC5A, CLEC7A, CLIC1, CLIP3, CLK1, CLK3, CLN3, CLN5, CLNS1A, CLOCK, CLSTN1, CLSTN3, CLTA, CLTB, CLUH, CMC2, CMKLR1, CNNM1, CNOT1, CNOT2, CNOT3, CNOT6L, CNP, CNST, CNTN3, COASY, COG2, COG3, COG4, COIL, COL2A1, COL5A1, COMMD3, COP1, COPA, COPB1, COPB2, COPG1, COPS6, COPZ1, COQ8A, CORO1B, COX5A, COX6A1, COX6B2, CPA1, CPD, CPLX1, CPN2, CPSF4, CR2, CRADD, CRAMP1, CREB1, CREB3, CREBBP, CRHR1, CRIM1, CRLS1, CRNKL1, CRTC2, CRTC3, CRYAA, CRYAB, CSE1L, CSK, CSMD3, CSNK1A1L, CSNK1D, CSNK1G2, CSNK2A1, CSNK2A2, CSNK2B, CSPP1, CST1, CST3, CST5, CST9L, CTAG1A, CTAGE6, CTBP1, CTDP1, CTSB, CTSE, CTSF, CTSG, CTSL, CTSV, CTSW, CTSZ, CWC22, CX3CL1, CX3CR1, CXCR2, CXCR4, CXCR6, CYB5R4, CYBA, CYBB, CYCS, CYP17A1, CYP2U1, CYP3A4, CYP46A1, CYP4A22, CYP4F11, CYREN, CYSRT1, DAB2IP, DACT3, DAP3, DAPK2, DAPK3, DAZAP2, DBNDD1, DBT, DCAF1, DCBLD1, DCLK1, DCLK2, DCLRE1B, DCP2, DCST2, DDAH1, DDC, DDIAS, DDO, DDOST, DDR1, DDX10, DDX23, DDX28, DDX39B, DDX3X, DDX49, DDX5, DDX50, DDX53, DDX55, DDX60L, DEFA5, DEFB118, DEFB126, DEFB129, DEFB131A, DENND1B, DENND5B, DENND6A, DEPDC5, DERL1, DERL2, DGAT1, DHCR7, DHRS12, DHRS2, DHX15, DHX33, DHX40, DHX58, DIABLO, DICER1, DIMT1, DIO1, DIO3, DLG2, DLG5, DLGAP4, DLK1, DLST, DLX6, DMAP1, DMD, DMRTC2, DMXL1, DNAJA2, DNAJB1, DNAJB6, DNAJC3, DNAL1, DNM2, DNM3, DOCK10, DOCK3, DOK6, DORIP1, DPF2, DPM1, DPP4, DPYD, DPYSL5, DQX1, DRC11, DSC3, DSP, DTX2, DTX3, DTX3L, DTX4, DUSP12, DUSP29, DUSP3, DVL1, DVL2, DXO, DYNC1H1, DYNC1I1, DYNC2I2, DYNLRB2, DYNLT2B, DYRK1B, DYSF, EBF2, EDNRA, EDNRB, EED, EEF1D, EFCAB12, EFHC2, EFNB2, EFNB3, EFTUD2, EGF, EGFR, EGR1, EGR2, EGR3, EIF1AY, EIF2AK2, EIF2AK4, EIF2B5, EIF2S1, EIF2S3, EIF3A, EIF3C, EIF3D, EIF3F, EIF3G, EIF3H, EIF3I, EIF4A2, EIF4A3, EIF4E, EIF4G1, EIF4G2, EIF5A, EIF5B, ELAVL1, ELMOD1, ELOA, ELOC, EMD, EME1, ENC1, ENG, ENGASE, ENTPD8, EP300, EPAS1, EPHA2, EPHA7, EPHB2, EPHB4, EPHB6, EPRS1, EPS15, EPS8, EPS8L3, ERC2, ERCC1, ERCC3, ERCC5, ERI2, ERI3, ERICH6B, ERN2, ERP27, ESAM, ESPN, ETF1, ETHE1, ETS2, ETV3, EVC2, EVI2A, EWSR1, EXD2, EXO5, EXOC3L4, EXOSC10, EXOSC3, EXOSC5, EXOSC9, F11R, F13A1, F2, FABP1, FAM135A, FAM13B, FAM13C, FAM161A, FAM174B, FAM177A1, FAM178B, FAM209A, FAM234A, FAM76B, FANCE, FANCM, FASTKD5, FATE1, FAU, FBF1, FBH1, FBLIM1, FBLN5, FBN3, FBP1, FBXL2, FBXO21, FBXO38, FBXO44, FBXW10, FBXW11, FCGR2A, FCGRT, FCHO2, FDPS, FERMT3, FEZF2, FGD4, FGD6, FGF7, FGFR1, FGFR2, FGFR4, FH, FHIT, FHL3, FIBCD1, FKBP5, FLII, FLNC, FLT1, FLT3, FLT4, FNTA, FNTB, FOLH1, FOXA2, FOXB1, FOXE3, FOXJ2, FOXP4, FOXQ1, FPGS, FPR1, FRK, FRMD8, FRMPD3, FSCN1, FUBP1, FURIN, FUS, FXR1, FXYD2, FZD4, G3BP1, G6PC3, G6PD, GAB1, GAB3, GABARAP, GABARAPL2, GABBR1, GABPB2, GABRA3, GAK, GAL3ST2, GALC, GALNT10, GALNT17, GALNT18, GANAB, GAPDH, GAPVD1, GAREM1, GARRE1, GATAD2A, GBF1, GCA, GCAT, GCH1, GCK, GCLC, GCNA, GDPD5, GEMIN2, GFER, GH2, GINS2, GINS4, GJA3, GJA8, GJD2, GLCCI1, GLCE, GLE1, GM2A, GMEB2, GML, GMPPA, GNG8, GNRH2, GOLGA1, GOLGA4, GOLPH3, GOPC, GORASP2, GOSR2, GPD2, GPN3, GPR146, GPR62, GPS2, GPT2, GREM1, GRIA2, GRIN2B, GRIN2C, GRINA, GRK2, GRK3, GRK5, GRK6, GRM2, GRN, GRSF1, GRTP1, GSAP, GSC, GSDMD, GSK3A, GSK3B, GSR, GSX1, GTF2A1, GTF2B, GTF2E2, GTF2F1, GTF2H1, GTF2H2, GTF3A, GTF3C3, GUCY1A2, H1-10, H2AX, H2BC12, H2BC15, H3-3A, H3-4, H3C1, H3C10, H3C11, H3C12, H3C2, H3C3, H3C4, H3C6, H3C7, H3C8, HACD3, HACL2, HAMP, HAND2, HAPLN2, HAPSTR1, HARBI1, HARS2, HAS1, HAVCR2, HCCS, HCFC1, HDAC1, HDAC7, HEATR1, HEATR5A, HECTD1, HERC1, HERC3, HERC6, HES1, HGS, HGSNAT, HIBCH, HID1, HIP1R, HIPK1, HIPK2, HLA-DOA, HMCN2, HMGB1, HMGCR, HMGCS1, HMX1, HNRNPA2B1, HNRNPAB, HNRNPDL, HNRNPF, HNRNPH1, HNRNPU, HOPX, HOXB13, HOXC12, HOXC5, HPGD, HPS4, HRAS, HRC, HRK, HRNR, HSD17B13, HSF1, HSF4, HSP90AA1, HSPA1A, HSPA4, HSPA5, HSPBP1, HTATIP2, HTATSF1, HTR1F, HTR2A, HTR4, HUNK, HUWE1, HYAL4, ICAM1, IDH1, IDS, IER2, IFITM1, IFITM3, IFNG, IFRD2, IFT38, IGHMBP2, IGSF1, IGSF11, IK, IKBKE, IKBKG, IL17RA, IL18R1, IL1A, IL22RA1, IL36G, IL4I1, IL5RA, IL9R, ILDR1, IMP4, IMPDH1, IMPDH2, INMT, INTS6, INTS7, IPO5, IPO7, IQCB1, IQGAP1, IQSEC1, IQUB, IRAK3, IRF1, IRF2, IRF3, ISG15, ISG20L2, ITGA2B, ITGA3, ITGA7, ITGAV, ITGB2, ITGB3, ITK, ITLN1, ITPKA, ITSN2, JAK1, JAK2, JUN, KANSL1, KARS1, KAT2A, KAT5, KAT6A, KATNB1, KBTBD7, KCNH3, KCNIP3, KCNJ11, KCNJ12, KCNJ3, KCNJ5, KCNK10, KCNK12, KCNK3, KCNK4, KCNK6, KCNK9, KCNMA1, KCTD14, KDM4A, KDM4D, KDM7A, KEL, KHDRBS1, KHDRBS3, KHSRP, KIAA0586, KIDINS220, KIF11, KIF17, KIF1A, KIF22, KIF2B, KIF3A, KIF3C, KIF4A, KIF5B, KLF12, KLF2, KLHDC2, KLHL1, KLK12, KLK9, KLRC2, KMT5B, KPNA1, KPNA2, KPNA3, KPNA6, KPNB1, KRABD2, KRABD5, KRT31, KRT4, KRT8, KRTCAP2, KRTCAP3, KSR2, KXD1, L1TD1, LACRT, LAMTOR2, LAMTOR5, LAPTM5, LARP1, LARS1, LAS1L, LCE3C, LCK, LCP2, LDB1, LDB2, LDLR, LEFTY1, LENEP, LHX2, LHX3, LIG4, LIMK1, LIMK2, LIMS3, LIN7C, LINGO1, LMAN2, LMNA, LMNTD2, LMTK1, LNP1, LNX2, LONP1, LONP2, LPAR2, LPL, LRIF1, LRIG3, LRP11, LRP1B, LRRC14, LRRC8D, LRRC8E, LRRIQ1, LRRK1, LSM14B, LSM3, LSM4, LSM8, LTB, LTB4R2, LTC4S, LTK, LTO1, LXN, LY6D, LY6E, LY6G6C, LYPD4, LYPLA1, MAEA, MAGEA3, MAGEA6, MAGEA9, MALRD1, MAML1, MAML2, MAN1A1, MAN2B1, MANBA, MAP1LC3A, MAP1LC3B, MAP1LC3C, MAP2K2, MAP2K3, MAP2K7, MAP3K11, MAP3K12, MAP3K14, MAP3K7, MAP3K7CL, MAP3K9, MAP4, MAP4K4, MAPK1, MAPK14, MARCHF2, MARCO, MARK1, MARK2, MARK3, MAT2A, MATN3, MATN4, MBL2, MBOAT2, MCHR2, MCM2, MCM3AP, MCMBP, MDM2, MDM4, MDN1, MECOM, MED11, MED12, MED14, MED15, MED17, MED19, MED20, MED26, MED27, MED28, MED31, MED4, MED6, MED7, MED8, MEGF8, MERTK, METTL26, MFAP1, MGAT1, MIB1, MICAL3, MICB, MID1IP1, MINK1, MIXL1, MKRN2, MLANA, MLKL, MLLT1, MLNR, MLXIPL, MMADHC, MMP13, MMP21, MMP9, MND1, MOGAT1, MON1A, MOS, MPDZ, MPG, MPHOSPH6, MPO, MPP2, MPZL1, MR1, MRE11, MRGBP, MRNIP, MROH5, MRPL10, MRPL12, MRPL15, MRPL23, MRPL24, MRPL38, MRPL42, MRPL44, MRPL48, MRPS12, MRS2, MS4A15, MT-ND4L, MT1X, MT2A, MTFR1, MTHFSD, MTURN, MUC2, MUC5B, MUS81, MVB12A, MVB12B, MYADML2, MYEF2, MYLK2, MYO1F, MYO3A, MYO5B, MYO7B, MYOCD, MYOD1, MYOF, MYOZ1, MYRF, NAA10, NAA35, NAALADL1, NAB1, NACA2, NACC2, NAGK, NAGPA, NAPA, NAT10, NBEAL2, NBN, NCKAP1, NCOA2, NCOA3, NCOA6, NCOR2, NDFIP1, NDST1, NDUFA10, NDUFA13, NDUFA6, NDUFA7, NDUFAF2, NDUFAF3, NDUFB7, NDUFB8, NDUFS3, NDUFS6, NDUFS7, NECAB3, NECTIN1, NEDD4, NEIL3, NEK6, NEK8, NEK9, NEUROG3, NF2, NFAT5, NFKB1, NFKB2, NGEF, NGLY1, NHERF2, NIPA2, NIPSNAP2, NIPSNAP3B, NKD1, NKTR, NLGN3, NLGN4X, NLRC3, NLRP12, NME4, NMT1, NMT2, NOC4L, NOCT, NOL12, NOL3, NOL6, NOM1, NOP2, NOP56, NOP58, NOS1AP, NOS3, NOSTRIN, NOTCH2NLA, NOTUM, NOX1, NPAP1, NPAT, NPHP3, NPM1, NPR2, NPY1R, NR0B2, NR2F1, NR3C1, NR4A2, NRBP1, NRF1, NRG1, NSFL1C, NT5C2, NTHL1, NTN1, NTRK1, NTRK2, NTSR1, NUCLEOLIN, NUDCD3, NUDT11, NUDT3, NUDT4, NUF2, NUMBL, NUP107, NUP133, NUP153, NUP155, NUP160, NUP205, NUP214, NUP42, NUP43, NUP50, NUP54, NUP58, NUP62, NUP85, NUP98, NUTF2, NXF1, NXNL2, NXT2, OCLN, OLFML2B, ONECUT1, OPN1SW, OPN4, OPTC, OR10H4, OR4M1, OR51T1, OR52A1, OR6K3, OR6S1, OR8K1, ORAI1, OSBP, OSBPL3, OSBPL6, OSBPL7, OSMR, OTUB2, OTUD1, OTUD3, OTUD5, OXSR1, P2RX5, PABPC1, PAK1, PAK2, PAK3, PANK1, PANK3, PANK4, PAPOLA, PARP11, PARP9, PARVA, PARVB, PBK, PC, PCCB, PCDH11X, PCDH18, PCDHA2, PCDHB13, PCDHB5, PCDHB8, PCDHGA1, PCDHGA10, PCDHGA9, PCGF1, PCGF6, PCK1, PCP2, PCP4, PCSK6, PCSK7, PCTP, PCYT2, PDCD2L, PDCD6IP, PDE3B, PDE8A, PDGFC, PDIA3, PDIA6, PDK3, PDLIM3, PDSS1, PDZD7, PECR, PELI1, PEMT, PEPD, PER3, PERP, PEX5L, PFKL, PFKM, PGAP4, PGD, PGK2, PGLYRP3, PGLYRP4, PGM1, PGRMC2, PHF1, PHF12, PHF2, PHF3, PHKA1, PHOSPHO2, PI4KA, PIAS2, PIEZO1, PIGH, PIGK, PIGY, PIK3C3, PIK3CA, PIK3R4, PIK3R5, PIKFYVE, PILRA, PIN1, PIP, PIP5K1C, PITPNM2, PKD1, PKD1L2, PKLR, PKN1, PKN2, PLA1A, PLA2G15, PLA2G2F, PLA2G4D, PLAAT2, PLAU, PLB1, PLCH2, PLD2, PLEC, PLEKHA3, PLEKHA4, PLIN3, PLK1, PLK3, PLK4, PLOD2, PLOD3, PLPPR1, PLPPR4, PLVAP, PLXNA2, PM20D1, PMM1, PNLIPRP1, PNO1, PNRC1, PNRC2, POC1A, POC1B, POLA1, POLD1, POLE, POLK, POLR1E, POLR1G, POLR1H, POLR2A, POLR2C, POLR2H, POLR2I, POLR2J, POLR2J2, POLR2K, POLR2L, POLR3A, POLR3F, POMK, POTEB, POU1F1, POU3F2, POU6F1, PPAN, PPIB, PPIF, PPM1K, PPM1N, PPP1R12C, PPP1R14D, PPP2R1A, PPP2R2A, PPP2R5E, PPTC7, PPWD1, PRCC, PRDM10, PRDM14, PRDM2, PRDM7, PRG4, PRKAA1, PRKACA, PRKAG2, PRKCA, PRKCD, PRKCH, PRKCI, PRKD3, PRKRIP1, PRKX, PRMT2, PRMT3, PRPF31, PRPF38A, PRPF40A, PRPF6, PRPF8, PRPH2, PRPS1, PRPSAP2, PRR12, PRR23E, PRRT1, PRSS27, PRSS35, PRSS8, PSCA, PSEN2, PSENEN, PSIP1, PSKH1, PSMA1, PSMA2, PSMA5, PSMB1, PSMB2, PSMB3, PSMB6, PSMC1, PSMC3, PSMC4, PSMC5, PSMD1, PSMD11, PSMD12, PSMD14, PSMD2, PSMD3, PSMD4, PSMD6, PSME1, PSME2, PSMF1, PSORS1C2, PTBP2, PTCD1, PTCH1, PTDSS1, PTGDR, PTGES2, PTGES3, PTH1R, PTK2, PTK2B, PTMA, PTPMT1, PTPN11, PTPN9, PTPRJ, PTPRN, PTPRN2, PURA, PUSL1, PVALB, PVR, PYCR3, R3HDM1, RAB10, RAB11B, RAB11FIP1, RAB11FIP5, RAB14, RAB17, RAB1B, RAB20, RAB22A, RAB28, RAB29, RAB2A, RAB33B, RAB34, RAB35, RAB3D, RAB43, RAB5A, RAB5B, RAB6A, RAB6B, RAB6C, RAB7A, RAB8A, RABEP1, RABEPK, RABGEF1, RAC1, RACGAP1, RACK1, RAD18, RAD21, RAD23A, RAD51, RAD54L, RALB, RALBP1, RAN, RANBP1, RANBP17, RANBP2, RAP1B, RAPGEF1, RAPGEF2, RARB, RASSF1, RB1CC1, RBCK1, RBFA, RBFOX2, RBL2, RBM10, RBM14, RBM17, RBM19, RBM20, RBM22, RBM25, RBM42, RBM7, RBPMS, REEP5, RELA, REPIN1, RET, RETN, REV3L, RFFL, RFNG, RFPL2, RFPL3, RFX3, RGP1, RGPD5, RGPD8, RGR, RGS2, RHOD, RIMS4, RING1, RIPK2, RLBP1, RNASEL, RND1, RNF10, RNF123, RNF139, RNF144B, RNF150, RNF152, RNF170, RNF207, RNF214, RNF216, RNF26, RNF31, RNF44, RNF5, RNH1, RNPEPL1, RNPS1, ROCK1, ROCK2, ROGDI, ROR2, RPAIN, RPAP3, RPL10A, RPL12, RPL15, RPL18, RPL5, RPS14, RPS2, RPS20, RPS3A, RPS4X, RPS5, RPS6KA1, RPS6KA2, RPS6KA3, RPS6KL1, RPTN, RRAGB, RRBP1, RREB1, RSL1D1, RSPH10B, RSPH4A, RSPO3, RTBDN, RTL5, RTN2, RTN3, RUNX1, RUSC2, S100A1, S100A10, S100A6, SAE1, SAFB, SAMM50, SAP130, SAP18, SAP30BP, SARAF, SARNP, SART1, SBF2, SCAF1, SCAMP5, SCARB1, SCARF1, SCD, SCFD1, SCGB1C1, SCIN, SCN3A, SCN8A, SCNN1G, SCRN2, SCRT1, SCYL3, SDC1, SDC3, SDF4, SEC14L1, SEC16A, SEC61A2, SEC61B, SEC61G, SECISBP2, SELENOI, SELPLG, SEMA5B, SENP5, SEPTIN4, SEPTIN5, SEPTIN6, SEPTIN8, SERBP1, SERPINA1, SERPINB2, SERPINB6, SESTD1, SET, SETD1B, SETD7, SF3A1, SF3B1, SF3B2, SF3B3, SFRP1, SFT2D1, SFTPB, SFXN3, SGCA, SGK1, SGTA, SH2B1, SH3GLB2, SH3TC1, SH3TC2, SHC1, SHC2, SHCBP1, SHD, SHISA2, SIAH2, SIGMAR1, SIK1, SIK2, SIK3, SIRPA, SIVA1, SIX1, SIX4, SLAMF1, SLC10A1, SLC11A1, SLC12A4, SLC12A5, SLC1A7, SLC22A6, SLC24A1, SLC25A27, SLC27A6, SLC2A13, SLC2A2, SLC2A3, SLC30A9, SLC34A2, SLC35A1, SLC35A2, SLC38A6, SLC39A11, SLC46A1, SLC48A1, SLC4A7, SLC52A3, SLC5A12, SLC6A19, SLC6A8, SLC8B1, SLC9A6, SLCO1B3-SLCO1B7, SLCO2A1, SLCO5A1, SLU7, SMAD5, SMAD6, SMARCB1, SMARCD3, SMG1, SMIM29, SMIM8, SMPD1, SMPDL3B, SMU1, SMURF1, SNAP23, SNRNP70, SNRPA, SNRPA1, SNRPB, SNRPC, SNRPD1, SNRPD2, SNRPF, SNRPG, SNU13, SNW1, SNX10, SNX27, SNX4, SNX6, SNX9, SOAT1, SOCS1, SOCS3, SOSTDC1, SOWAHA, SOX13, SP1, SP100, SP110, SP6, SPANXB1, SPAST, SPATA31G1, SPATA4, SPATC1L, SPATS2, SPATS2L, SPCS1, SPCS2, SPCS3, SPDEF, SPDL1, SPDYA, SPG7, SPINT2, SPMIP5, SPPL3, SPTAN1, SPTBN1, SRCAP, SRD5A2, SRFBP1, SRI, SRMS, SRPK3, SRRM2, SRRT, SRSF2, SRSF6, SRSF8, SSB, SSBP1, SSH3, SSR1, SSR3, SSU72, ST3GAL3, ST3GAL5, ST6GAL1, ST6GALNAC5, ST6GALNAC6, ST8SIA1, STAB1, STAC2, STAC3, STARD3NL, STARD5, STAT3, STAU1, STIM2, STIP1, STK3, STK31, STK33, STK39, STMN2, STT3A, STX10, STX12, STX18, STX2, STX4, STX5, STX7, STXBP1, STXBP2, SUB1, SUCLG2, SULF2, SULT1C4, SUMO1, SUMO2, SUMO4, SUPT3H, SURF1, SUZ12, SYCE2, SYK, SYMPK, SYNCRIP, SYNGAP1, SYNJ1, SYNJ2BP, SYNRG, SYT1, SYT8, SYVN1, TACC3, TAF12, TAGLN2, TAMM41, TAOK1, TARBP1, TARBP2, TAS2R1, TASL, TATDN1, TBC1D1, TBC1D10A, TBC1D20, TBCD, TBK1, TBL1X, TBL3, TBP, TBPL2, TBX20, TBXA2R, TCF20, TCF3, TCFL5, TCOF1, TDG, TDRD1, TEAD1, TEAD3, TECR, TEKT4, TERF2, TESK1, TFAM, TFAP2A, TFAP4, TFDP2, TFE3, TGDS, TGFB3, TGFBR1, TGM1, TGS1, THAP11, THAP3, THAP7, THBS1, THNSL2, THOC2, THOC6, THRA, THRSP, TIA1, TIAL1, TIAM2, TIMM17B, TIMM8A, TLE5, TLK2, TM6SF2, TM9SF2, TM9SF3, TMBIM1, TMC1, TMED1, TMED2, TMEM127, TMEM131L, TMEM132A, TMEM132C, TMEM135, TMEM163, TMEM17, TMEM181, TMEM214, TMEM37, TMEM63A, TMPO, TMPRSS11F, TMPRSS2, TMTC1, TNFRSF14, TNFRSF18, TNFRSF4, TNFSF11, TNFSF13B, TNIP1, TNK1, TNK2, TNPO2, TNPO3, TNS4, TOM1, TOMM70, TONSL, TOP1, TOP1MT, TOP2A, TOP3B, TOR2A, TPM4, TPPP, TPRX1, TPSAB1, TPT1, TPTE, TRAF2, TRAK1, TRAPPC1, TRAPPC5, TRAPPC8, TRDMT1, TRERF1, TRHDE, TRIM14, TRIM21, TRIM28, TRIM29, TRIM32, TRIM42, TRIM44, TRIM55, TRIM56, TRIM58, TRIM60, TRIM62, TRIM63, TRIM7, TRIM8, TRIOBP, TRIP11, TRMT5, TRMT6, TRMT61A, TRPC4, TRPM3, TRPM5, TRPT1, TRPV2, TRPV6, TRRAP, TSC22D1, TSG101, TSHZ1, TSPOAP1, TSSK6, TTC14, TTC3, TTC33, TTC9, TUBA1A, TUBA1C, TUBA8, TUBAL3, TUBB, TUBB3, TUBB4A, TWF1, TWF2, TWIST1, TXK, TXNDC11, TXNL4A, TYRO3, UAP1, UBAC2, UBALD2, UBASH3A, UBE2A, UBE2B, UBE2C, UBE2E1, UBE2H, UBE2I, UBE2J1, UBE2L3, UBE2N, UBE2S, UBE2Z, UBE3A, UBL5, UBQLN2, UBQLN4, UBR4, UBR5, UBXN10, UFD1, UIMC1, UMODL1, UMPS, UNCX, UPF1, UPF3B, UPK3A, UPK3B, UQCRC1, UQCRC2, UQCRFS1, USE1, USP11, USP16, USP18, USP20, USP26, USP39, USP42, USP51, USP6, UTY, VAMP1, VAPA, VAPB, VCF2, VCP, VDR, VEGFB, VNN2, VPS11, VPS16, VPS28, VPS33B, VPS35, VPS4A, VPS4B, VPS53, VWC2L, VWF, WAC, WAS, WBP4, WDR18, WDR20, WDR26, WDR33, WDR37, WDR43, WDR46, WDR7, WDR77, WDR83, WDTC1, WFDC13, WFDC9, WIF1, WNK1, WNK3, WNT1, WNT9A, WWTR1, XAB2, XBP1, XIAP, XKR4, XPC, XRCC4, XRCC5, XRCC6, XYLB, YAP1, YARS1, YBX1, YEATS4, YES1, YTHDC1, YTHDC2, YY1, ZAP70, ZBED11, ZBED5, ZBTB2, ZBTB3, ZBTB41, ZBTB7A, ZC3H15, ZC3H7B, ZC4H2, ZCCHC17, ZDHHC11, ZDHHC16, ZDHHC20, ZEB1, ZFAND3, ZFHX3, ZGPAT, ZIM2, ZMPSTE24, ZNF12, ZNF132, ZNF148, ZNF154, ZNF16, ZNF182, ZNF214, ZNF224, ZNF254, ZNF292, ZNF322, ZNF331, ZNF337, ZNF346, ZNF354A, ZNF366, ZNF416, ZNF432, ZNF436, ZNF467, ZNF473, ZNF480, ZNF512B, ZNF516, ZNF536, ZNF550, ZNF552, ZNF556, ZNF587, ZNF594, ZNF608, ZNF688, ZNF747, ZNF785, ZNF791, ZNF831, ZNF91, ZNRD2, ZNRF2, ZSCAN16, ZSWIM4, ZYX, ZZEF1
